Paper: PMC3740287
Gene lists read by software from the paper's tables and supplementary files (Rummagene). Names were converted to human gene symbols, whatever the organism studied; row order is not kept.

Column: oncsis201321x5.xls-Sheet1-Unnamed_4
Caption: Click here for additional data file
Genes (10): BCL2, CD28, CD4, CD8A, COX8A, FLT3, MOCOS, SPINK1, SYNE1, TP53
